Paper: PMC9618568 (part 31 of 47)
Source: Rummagene, which extracts columns of genes from supplementary tables. Genes are given as human symbols even where the study used another organism, and not in the table's order.

Column: 41467_2022_34255_MOESM6_ESM.xlsx-TAL2-Unnamed_0
Caption: the R package Harmony17 (Fig. 1a, b). Differentially expressed genes were identified (Supplementary Data 1–**3**)  Supplementary Data 3
Genes (2440): CDYL, SLK, TES, CTSH, UVRAG, DHX9, DPP7, ZNF493, RHEX, PPP1R12B, USP9Y, ACP3, ZBED5, SLC16A10, MAP3K13, RRAGD, TRAM1, MSRB3, RBFOX2, GOLGB1, DSCAML1, MYH9, GAPDH, VWA8, STARD8, STK33, MLXIPL, ANKUB1, USP6NL, KIF16B, ELF3, THRB, STK3, KSR2, ST3GAL1, GLG1, MAP2K6, CARHSP1, IGSF3, NPR3, RNF43, ADD3, KAT2B, RBM5, R3HCC1L, LIF, ESYT2, ZNF331, KRAS, LPP, XRN2, RAD9A, PRKCA, RCAN1, PFKP, CAPZA2, FHL2, ACADVL, SLC17A3, PDK4, PON2, HIVEP1, AGPAT4, PMM2, CLOCK, WNK3, MTMR10, PLAAT3, KIAA1958, TNFRSF19, SNTB2, ZNF562, AIF1L, TFAP2B, CFAP70, SGK1, ATP5F1B, CCDC148, ASAP3, RPL6, DRC11, AMBRA1, ZNF75D, KDM5D, ITGAV, SLC22A23, GATAD2A, LRRK1, PALLD, ACSM3, MAP2, EVA1C, SP100, ALG13, EIF4G3, ZFYVE16, NISCH, ATF7IP2, SLC5A10, NOTCH2, CA8, LARP4, STX12, ZFPM2, AKAP17A, MSR1, MYOF, FLNB, WWC1, RPL36, ZNF124, FAM171A1, DGKH, PLCE1, MADD, PPARA, ESR2, RTN4, PTPRM, ADAM9, DUSP16, KCNK5, STPG2, IQCH, AFMID, NDUFA10, NLGN4Y, GLS, TP53BP2, GANC, ACAD11, PAM, FGF9, GDA, REST, SPIDR, P4HA2, DDHD1, RPL10, AHCYL2, RESF1, MMP7, DCDC2, PXDNL, VPS8, PSMF1, KCNQ3, DDX60L, FTCDNL1, PISD, OTUD7B, PLPPR1, TBC1D4, PRIM2, FRMD4A, CMYA5, VPS13C, VTCN1, ALOX5, MAST4, GHR, MYH14, SRGAP1, SLC25A33, PIK3R1, HELZ, FTL, EIF1, NFKBIZ, CDH16, NPEPPS, NAP1L4, PPM1A, FAM13B, ZNF24, TNC, RPL35, EFHD1, SHB, CRIM1, MED27, PDLIM5, KCNK13, CHD9, KLKB1, CDKL1, ARHGAP42, ICE1, ACO2, KITLG, TMX3, CSGALNACT1, SLC16A7, ALDOB, CUEDC1, ANKRD13C, TJP2, DEFB1, KL, PODXL, EPHX2, STRN, WDR72, DTNB, GPCPD1, GIGYF2, PIP5K1B, ATP6V0B, GPR173, MCU, MAL2, ESPN, GPR155, ABCC6, LPIN1, UMAD1, RLF, DAPK1, PTPN21, PAPOLA, SLC36A2, MYEF2, HSP90AB1, TENM1, FMO4, DECR1, GABRB3, SGSM1, RFTN1, BMAL2, RALYL, SMYD3, NUP210, SF3B1, ANKRD13A, HOXB3, PRDM16, PCDH9, CPEB4, PFKFB2, CATSPERB, TSPAN9, THADA, PARD3B, JAK1, UTRN, ENO1, PDZD2, MT-ND6, LIMK2, ADAMTS16, CALCR, ANXA1, SLC12A3, CACNA1E, UACA, S100A6, PRKAR1B, KATNAL2, PML, NEGR1, PCMTD2, IL18, FBXL5, ACOT11, BRAF, NFATC2, ANKRD6, RFX3, AIDA, RAB31, BRD10, SH3RF1, SESN3, ENOX1, AFF1, GNB1, DAZAP1, IL1RAPL2, GIPC2, CPEB3, TSPAN5, KCP, CDK12, PDE3B, PAN3, RANBP2, EPB41L2, XRCC5, IGF2R, MTHFD1L, TMEM116, PPP2R2D, LRP2, TM7SF3, IFT88, PPP2R1B, MAEA, AK2, TNFRSF14, EEF1D, SLC38A10, ANXA11, LCN2, MPHOSPH9, RPS25, RPL3, AXIN1, UPRT, PALM2AKAP2, CDCP1, KCMF1, CEP89, NOC3L, ATP10A, NEK6, RNMT, TCF7L1, GATM, ACER3, SERPINF2, ZMYM2, METTL6, IL4R, DMTF1, OXSR1, RPS4Y1, ZNF808, FAM228B, CYP3A5, DDX3X, TRPC4AP, SFPQ, PPM1L, BICD1, HDAC8, TXNDC11, PTH1R, PLS1, MBD4, SCN7A, TRAF3, ITPR3, HERC3, HS6ST2, EZH1, RBM12B, MRPS6, VMP1, ETS1, PCED1B, CRACDL, MTAP, WWC2, ABHD17C, MIOX, PITPNC1, KCNJ3, NUP98, AHR, TRIM44, PLEKHN1, NELL1, GOLIM4, NAALADL2, PDGFD, ARHGEF18, SOX4, PPP4R1, CEP164, PCK1, GPAT3, PPP1R14C, MSN, KLF12, CSAD, EIF4A2, NFKBIA, EHBP1L1, MACROD1, SLC7A1, CDH6, FANK1, TMEM163, UPB1, GAS6, TLN2, RNF144B, ANPEP, NFIA, NT5DC3, RELB, IFRD1, CD55, ACAT1, CLMN, PDE7A, TYMP, ARHGAP18, HNRNPDL, DDX31, SH3YL1, SCNN1A, MTIF3, ABO, NF1, FAM177A1, CPAMD8, SPOCK1, RPL37, AK3, TMEM213, ZNF292, PLEKHA4, ERC2, ADAMTS17, AFAP1, RAD21, WDR43, HERPUD2, CABLES1, HPRT1, GPX3, ASPA, CCN1, PTTG1IP, DDX39B, TFEB, COX6C, PCF11, PUM1, PDE5A, GTF2IRD1, TCF7L2, PTMA, TSPAN1, PCDH7, TEAD1, SORCS3, PRKACB, KLF9, SLC7A8, FXYD2, EXT1, DUSP9, RAB8B, ACSF2, ATP5F1A, PTPN11, COL27A1, SLC16A12, ITGB1, H3-3A, LYST, TCIM, ARL6IP6, UNC5D, RIMKLB, CIRBP, ZNF486, UBE2D2, ZC2HC1A, KDM3B, DPP4, CEP112, MYO1C, KNG1, KCNIP4, TMEM178B, CMTM4, ZBTB37, PHIP, SIK2, PPIG, COL12A1, KCNQ1, MUC20, ZNF780B, PTPRK, PLEKHH2, LMBR1, LRMDA, EYA2, RASSF4, ETNK1, PRAG1, SLC25A25, ARHGAP26, RNF217, TMEM52B, CDK14, SCN2A, GOLM2, DDX18, PPP2R3A, SCTR, SETD5, JUN, ZNF69, LUC7L3, ZBTB7A, GADD45A, PALM, PXN, BHMT, B4GALT1, WWP1, AP2B1, PRELID2, PBX1, ITPKC, CYFIP2, ALDH6A1, ARHGEF12, RGS12, UBC, LENG8, NPM1, RPS12, IL7, USP32, SRSF3, NEDD9, L3MBTL4, DOP1B, PTPN12, FMNL2, PDLIM7, COL5A2, STRN3, IGF1R, FRY, CAPN12, PIGC, RASAL2, GRM8, LYPLAL1, DCBLD2, PPARG, HSPD1, DUSP1, WDPCP, RGS7, CEP135, UBASH3B, HPCAL1, SLC25A27, DDX17, DDX46, PRR5, CLCNKA, PPM1E, UGCG, KCNH8, AKAP13, SAMD4B, LRRN2, SPP1, ITPR2, MAGI2, DOCK5, DENND1A, NPL, MAP3K20, MALRD1, CLDN4, TPCN1, CAT, PPM1K, CCN2, TSHZ1, ANK3, PMEPA1, RETREG1, HIF1A, ATP9A, SGIP1, MYO5B, MAML2, AFTPH, LNX1, PEAK1, SLC44A5, SLC13A3, DLG2, NRCAM, TMEM207, MYO9B, PITPNB, CUBN, ITGB6, TPD52, TMEM72, EBF1, FAM107B, CCDC30, PUDP, JMJD1C, PPP1R10, SEL1L3, D2HGDH, DPEP1, CLIC6, MCF2L, GNA14, EPN1, ZC3H6, SLC4A7, THSD7A, RAB6A, SRGAP2B, SCRN1, MRPS5, HDAC6, TMTC2, LAMB3, DTD1, ZNF385B, LPAR1, NAA16, TTC7B, NDUFV1, PTPRJ, SHPRH, LMF1, FGGY, VCAM1, RAB27A, SLC25A29, RPL41, ADGRF1, LHFPL6, SESTD1, ARID5B, SLC37A1, PFDN5, ABR, WDR13, BAZ1A, CHCHD10, ZHX3, GCNT2, TSHZ2, ZC3H13, PXK, XYLB, AGPS, PDE1A, ZNF655, NTRK2, SLC47A2, MBP, ARL6IP4, ATG7, GNG7, FOSL2, GLYAT, TRIM52, RASSF3, PHF20L1, EPC1, ZNF44, TSC22D2, CCDC57, PLEKHG1, CPT1A, RAPGEF5, ZBTB8A, NQO2, ACTR3, DZIP1, FREM1, PABPC1, PDPR, ITGB8, MB21D2, HOGA1, ANXA3, SLC30A7, RNF150, TMPRSS2, ROBO2, CUL4A, RAB3GAP2, SUCLG1, TNFAIP8, WEE1, VPS13B, TRIO, HSPB1, GLCE, IQGAP1, NEDD4, COBL, POF1B, RIMBP2, SDK1, BLTP1, FMN1, KIAA1549, CREBZF, USP8, CEBPZ, MAML3, AKAP9, ZNF618, LPIN3, PAPPA, KIZ, SGPP2, SMAD2, PRXL2A, TRPM7, SEPTIN6, SMAD3, PLCL1, ZYG11A, PICALM, MST1, KLHL29, MERTK, FAT3, VCAN, SPPL3, CDC27, SUSD4, TIMP3, SAR1B, CSNK1D, CCM2, RASGRP1, AGFG1, DPH6, PRPF38B, PPFIBP1, STK24, NTM, PHACTR2, CXADR, MACF1, NFX1, ZNF83, LONRF3, WASHC1, AKR1A1, FBXO21, C12orf75, C1RL, RAP1GAP2, MFSD6, TCEA3, ATP6AP2, MAP3K2, RPS14, NSMF, RGL1, KANTR, MPZL1, PPL, CYP4F3, ATP11B, DNASE1, MAF, TNRC6A, NME3, LCLAT1, SOD2, FRAS1, ALDH1A1, TRIM4, SNX29, ZNF532, RPL32, HIVEP3, AXL, SETBP1, AK9, RPS9, SKI, CASP8AP2, LIN52, SLC13A1, PPP2R2B, FBP1, MTR, MCTP2, NXN, REEP3, IRAK2, KHDRBS1, DSTN, AEBP2, EEF2, TUT7, SORBS1, ZHX2, KDM6A, MBD2, EXOC3, CCND2, STX5, HNF1B, DCDC1, CDR2, SORCS1, SRRM2, TMEM232, PTH2R, GLB1, ANKRD44, DNAJC15, CFI, ACOT9, IQGAP2, MYO15B, LIFR, C1orf21, BAIAP2L1, SUSD1, RPL17, APBB1IP, CLCN5, KPNA1, CLDN1, ADAM10, HSD11B2, NIBAN2, DDX5, SAMD5, NMT1, ACTR2, RTTN, HES1, SLCO2A1, UBAP2, CHP1, SLC20A1, SEMA6A, ATP8B1, UST, TBC1D16, DLGAP4, GALNT11, TGFBR2, LEKR1, AFF3, RARRES1, SCMH1, MAP3K14, CEP295, MYO5C, PLEKHA1, SEC24B, ECI2, FAM185A, RND3, CASK, DAB2, PDE4DIP, MAP3K1, EPM2AIP1, FOCAD, SLC22A15, CACNB4, TBL1XR1, SHMT1, RHOBTB3, ALDH1A2, DPY19L2, GRIP1, COL7A1, GSE1, LARGE1, ACACB, RAB10, MTURN, PLEKHA2, TMEM38B, RBMS2, BPTF, ZMYM6, MDH1, KATNIP, MLEC, CWF19L2, LDLR, CALB1, MAPK4, LRRFIP2, SPPL2B, LPGAT1, GSPT1, ZNRF1, FRMD4B, SAMD4A, CTNND1, CARS1, EHMT1, PRUNE2, SLC66A2, FBXW7, UBE2E3, PDGFC, TIPARP, ZNHIT6, TSPYL2, KMT2B, PAPSS2, ACVR1, AKAP1, PDZK1, NCEH1, HAGH, UQCRB, SLC2A4RG, P4HA1, CCDC102B, TANK, SLC17A1, AASS, BNC2, EEF1A1, NAA15, COTL1, OTUD7A, MAN2C1, SLC6A13, ENOSF1, FGFR3, MEGF11, ZNF609, SUB1, CCNB1IP1, GPD2, COL4A3, SIL1, RRAS2, CNTNAP3B, HKDC1, RASA3, SPAG1, LRRC8D, AGMO, KCNJ1, SLC35D1, COL26A1, SKIL, CHL1, GCGR, HHAT, PCSK6, EHD4, ICA1, CBR4, EML4, SFI1, FBH1, VAMP2, UGT2B7, TAX1BP1, MAN1C1, KCTD12, PRKAA2, NNT, RALGDS, SNX9, SEC62, BICDL1, BBS2, GPR132, ADAMTS9, ACMSD, GPC3, TOP6BL, ERC1, IMPA2, FGF13, PTBP3, DDX55, EPB41L5, DOCK4, SLC12A1, BSG, PAWR, GAREM1, HNRNPA3, NFKB1, GNA13, CDC42SE2, NUDT4, TRPV1, LIMA1, TOX, SLC41A2, PEX14, IFT52, WFDC2, PDE8B, SMTNL2, WAC, RASAL1, WIPF2, DLGAP1, PRKAG2, FMR1, PC, KLF7, VEPH1, ARL4C, CDKAL1, SH3BGRL, RPS6KA6, FGD6, PEBP1, HYDIN, PAK2, URGCP, STXBP5, EXT2, EIF5, ITGB5, KREMEN1, SLC3A1, SETD3, COMT, OSMR, SPATA6L, TFDP2, TBC1D24, ALDH1L1, ABCC5, WNK1, PAX8, EVL, RPS8, GPS2, EGF, BCL2, NF2, MTERF4, TCF4, PNISR, MAOB, CREB5, ANKHD1, RPL13A, DTNA, BRD2, ZPLD1, KCNJ15, TUFM, CALD1, XPR1, NOS1AP, PPM1H, FAM222B, DOCK9, CEBPD, PLG, ACSM2B, TBC1D14, KDM5A, PHACTR1, RBPMS, P3H2, ITPR1, FN3K, EPN2, LATS2, FUT8, ABHD6, TSG101, ANXA4, TPT1, MAP4K5, RHOT2, ASXL3, TRIP11, ZYX, IL6R, USP40, SRSF7, RALGPS1, LIMD1, PARP10, UBR1, ZEB2, SDC1, ADHFE1, HERPUD1, DMXL1, SBNO2, TENM3, SOX9, SBSPON, BARX2, CRYL1, TEAD4, RABL2B, PPP1R13L, MSRA, MUC1, ACSS3, NAMPT, RPS19, RYR3, LNPEP, FBLIM1, DENND2B, DCAF1, SAT2, JUND, BCL2L11, MAOA, WDFY2, DDAH1, CLCN7, BMPR2, SYNE1, DPYS, EDA, RAB22A, CDHR3, CYTH2, CCAR1, LYN, LRRK2, ADIRF, NOS1, ZBED4, KLF6, CCDC14, KAZN, KCNJ16, LINGO2, OXNAD1, VDR, SDC2, RPH3AL, WDR91, TTC28, CRY1, RPL12, GRB14, RHOA, ZC3HAV1, RAB11FIP3, LAMC1, HPD, ST3GAL3, SH3D19, KLF3, MSL2, GNGT1, CEP152, ZBTB20, PPFIA2, KLHL3, TOPORS, STON2, CDIN1, SETDB2, NR3C2, SLC6A12, SETD2, CAPRIN2, FRYL, RHOBTB1, CCDC178, MYO1B, AMN, ACAA1, SQSTM1, PAH, SLC35B4, RFX2, AFM, ERO1A, PLPP3, HDHD3, RAD51B, DNMT3A, SERF2, RIN2, CXCL12, ERBB3, MPHOSPH8, RACK1, CARD11, PCCA, ARMC9, YAP1, MAL, ZNF37A, ZDHHC13, EPB41L3, CNKSR3, TTC17, DYNC2I1, FYB2, TACC1, GLIS3, SFXN5, NPAS2, TPR, CNIH3, FNDC3B, TENT5A, PAG1, CHD3, MGAT5, ANKRD26, ZNF438, RIPOR1, SLC35D4, TOB1, NSMCE2, IDH2, RPAP3, ADK, DISC1, RNASEK, SLC6A6, TGFBR1, SIPA1L3, UBTD2, TNFSF10, SLC2A9, RPL26, PSD3, RBBP8, HDAC7, PRDX6, ADAMTS3, TOB2, ULK3, LRRC37A3, ICA1L, PRICKLE1, ADGRF5, CNN3, ABHD17B, OTUD4, SOBP, CDS1, INSR, UTY, NCMAP, GSAP, PAFAH1B1, APBB2, CMSS1, RPS27, SPEN, MSI2, MBOAT2, KIRREL1, CORO1C, MTHFS, SELENOO, KCNIP1, BTBD9, EXOC2, PRODH2, ESRRG, BACH2, CBL, FBXO7, GTF2F2, CCDC40, PTPRA, ANKRD36B, MRPS31, SLC47A1, FBXO22, RANBP3L, EPB41, ABCC4, NFYC, SFXN2, PLCH1, HK1, ZEB1, STOX2, GOLGA4, DIAPH3, ARRDC3, SASH1, MTMR12, TTC3, ADAM17, ARPC1B, RPS3A, CLUH, KLHL20, ZNF518A, VPS13A, ITGB1BP1, FBXL13, TJP1, LTF, PIBF1, PRKCE, SLC25A48, SPEF2, CAMK1D, NMRK1, GABBR1, ALDH4A1, STK38L, MAPK10, CHPT1, ACOXL, GSTO2, STAT3, YPEL2, RPL11, LDLRAD4, SLC43A2, GPR137B, RALGAPA2, ITGA3, TSC22D1, LAMA1, MIA3, SSH2, RASA2, TMEM51, RAPGEF2, ETV6, SPTLC3, L2HGDH, RGS6, SLC60A1, HLCS, ZNF91, TRIM38, EPAS1, TAF1D, RBM14, RPL13, SYNDIG1, TMPRSS4, TBC1D22B, ATP6V0A4, EIF3B, CGNL1, AASDH, STIM1, KRT7, FNBP1, POR, KIAA0232, ACTN1, ROR2, LRRC49, CLK1, PFKFB3, TNS1, SLC5A12, ALPK2, HSP90AA1, TSPAN18, TBL1X, CHD4, CALM1, SLC5A3, SPCS2, UBAP1, TUBGCP2, GRK3, SLC14A2, FCHSD2, RB1CC1, XKR4, NDUFB1, NEK8, PIGR, RIC1, GPC5, ARSB, MACC1, SLC24A3, HS6ST3, BHLHE40, ANKRD11, TNFRSF11B, MFHAS1, OXR1, MPC1, CHIC2, GNE, PXDN, SLC27A2, AGPAT3, AHCYL1, KIFC2, LHX1, GAB2, ITGA6, RPS27L, MGAM, EHF, CEMIP2, SYNJ2, LDHB, CFAP221, SULT1C2, SLC28A1, OSBPL10, ADAMTSL3, TASP1, ABCA5, JADE3, ZBTB44, FTH1, SLC22A12, STS, C3, SEMA3C, SYT16, FBXL2, MYO1D, UQCRC2, TENM4, DLC1, ABCC1, PIGQ, CCDC66, LRRFIP1, EPS8L1, RASEF, MYO1E, ETFDH, NAV2, ARHGEF38, ACSM2A, EPHA7, MAP3K5, GPRC5A, SAFB2, TGFA, CFAP54, SMC5, ZNF277, SLC20A2, GPHN, TTC39C, ZFHX3, TTLL5, DENND4C, HADHA, ENTREP2, PCLO, SPRED1, SHANK2, BICDL2, SNX30, RPL34, SNTB1, SLC16A5, ACADSB, SH3BP5, FAT1, OSBPL1A, IQCJ-SCHIP1, SLC15A2, ROBO1, PDLIM1, RMDN1, SYTL2, PRLR, TCF3, UBN1, RB1, MET, LIPH, ARHGAP6, CSNK1G1, NPC1, ARHGEF3, CLDN16, SLIT2, B2M, USP13, AMOTL1, BRD9, CLU, RUNX2, CRYBG3, ECHS1, PER2, XPO1, SPATS2L, PPP1R16B, ID2, ARHGAP29, NT5C2, PPARGC1A, ITM2B, CAST, TM9SF3, SKAP1, MAMLD1, ARFGEF1, MBOAT1, ATP5MK, NLGN1, RPL31, HMBOX1, ATP6V1A, ITPKB, GP2, LAMC2, SLC6A16, HRH1, MLLT3, MCRIP2, ATP1A1, CNNM2, CLYBL, CLK4, GNAI1, TBC1D10A, N4BP2L2, TGOLN2, GBA2, UQCRH, HMGB1, UPF2, NMD3, CACNA2D3, CDK6, AGO2, RPL39, ZNF804B, HEXD, FHL1, C5AR1, RASSF8, CDK11A, DNAJC11, C2CD5, IQCB1, CPM, TNIK, CDC42BPB, DOCK11, AR, RIDA, EPM2A, LRP6, ACACA, TTC21B, ZFP36L2, PCBP2, FAM227B, XKR6, SUSD6, SH2D3A, ATF3, AK4, AGPAT5, ZBTB38, EIF2AK3, KIAA1217, DMKN, EPHA2, PPP1CB, NEK1, PGM2L1, PANK1, FOS, HGSNAT, GALNT18, TEX2, QTMAN, TNFRSF10B, U2SURP, RPGR, KCTD1, MGME1, SERINC5, CCDC91, ALDH2, USP4, CELF1, FYB1, CNBP, RBM20, KCNT2, OPCML, ERCC8, ATP6V0C, SCCPDH, CLDN14, GSK3B, MICAL2, SFRP1, RUNX1, SPNS2, CD44, UBAC2, LMNA, BKGD, PTP4A2, CBX3, STAT5B, PLOD2, FARS2, STARD7, ZRANB2, SVIL, RAB40B, AHNAK, KIF2A, HMCN1, NBEA, UPP2, TWSG1, ZNF106, CDH9, RRBP1, RCL1, TNFAIP2, EHBP1, SLC22A8, FRMD5, IFT43, SLC25A12, KIAA0586, FAM168A, PEPD, NRP1, CECR2, ACSS2, ANKS1B, SLC16A9, SHTN1, ANK2, TMEM176B, RELL1, ZMAT1, SLC34A1, PROSER2, COQ4, HECW1, TPM1, EFEMP1, PGCKA1, RPL28, DNHD1, TTC27, LMCD1, MCTP1, GABRP, RPS6KA2, SEPTIN10, RPL21, ARFGAP1, MNMIP1, PTPN4, EPHB2, EML2, RAB28, CYRIB, CEP128, BCAS3, KLHL13, TPK1, MTARC2, GOT1, FAM111A, SNAP25, ST13, CERS5, EXOC4, ARFGAP3, ARHGAP32, HGD, VPS37B, LAMA3, BOD1L1, PSIP1, FAM13A, UMOD, TGM2, PDZRN3, BDH1, BCAS1, ATP8B4, ARL13B, AAGAB, CHST9, CAMTA1, HSP90B1, SLC39A14, CCDC122, NRG3, ZNF207, HNRNPA2B1, BDKRB2, PRKN, ZNF737, TVP23C, MID1, SWAP70, IFFO2, SATB2, RPS24, CA12, SIM2, ERRFI1, SLC5A2, SRSF6, VCL, MTG1, ACO1, TRPC1, RHPN1, ASS1, TMEM184B, PLEKHA6, CAPN3, TCAIM, SEPTIN11, WNT2B, ATP5F1E, HSPG2, DYNC2LI1, LRRC4C, ZNF98, ALDH3A2, TNFRSF12A, FTO, SMARCC1, MICAL3, CD2AP, PTPRF, MRTFA, PHACTR4, LARP1, EMCN, SCN3A, UPP1, CFTR, NEK11, AGXT2, HS6ST1, IGFBP7, ABTB3, LEPR, GNAQ, ACTR10, ARHGAP35, CDK19, ZSWIM4, ADGRV1, NT5DC1, CTNNA1, RPL22, GPATCH2L, PLEKHA7, KCND2, CEP170, PLXNB1, COX10, DCTN4, SLC16A4, TRNAU1AP, ATXN7, OBSL1, PTK2, COX7C, RPS6, FTCD, CTTNBP2NL, G6PC1, SGK2, CMBL, SREK1, TMEM123, HLTF, TINAG, WIPI2, ARL5A, SH3GL1, SLC22A5, MME, WNK4, USP43, ADGRG6, DNAJC6, ITGB4, POC1B, PTPRD, ATP11A, STAG1, TFCP2L1, ZFP36L1, COP1, KALRN, HNF4G, NCKAP5, TLE2, EHHADH, GATA3, SGMS1, ERMP1, LRRC1, SLC8A1, DHTKD1, NUP107, RIPOR2, ATP6V0D2, TMEM87B, RNF213, TTC38, IFNGR2, NLK, NFATC3, ASPH, THBS1, MAN1A1, STAT1, SGMS2, STK32B, SEMA5A, NOL10, GIPC1, ZBTB10, CKB, ESD, XPA, RHOQ, TUFT1, PCDH15, SINHCAF, PELI1, CAMSAP2, FBXL7, MTX2, TBC1D22A, VAV2, RBMS1, UBA6, RPL5, EGFR, ST14, PTBP2, ATP8A1, PRSS8, NAIP, HIP1R, ST6GAL1, MAK, BAG4, AUH, UGGT2, KRIT1, PARP8, SLC25A3, SLC38A1, KIAA1671, ENAH, SLC22A6, IGFBP5, PGAP6, LRCH3, NACA, ABCA10, MT-ND5, RBBP6, SON, SEMA6D, CLIP2, SRGAP2, ZNF385D, CHDH, NFAT5, PTPN2, REL, VPS41, ATP6V0E1, PDE8A, RPL8, IFT80, LSAMP, RPLP1, GAK, GGNBP2, RCAN2, LRP1B, MICU1, FAM3C, MAP4, ATP13A3, PLEKHA5, LIPA, FARP2, CLIC4, RBFOX1, ITGB3, HDAC4, FKBP5, BAZ1B, GFPT1, ANKRD36C, ST3GAL6, SYNPO2, NPAS3, ANTXR1, PLPP1, COX7B, ABAT, VDAC1, THUMPD1, CDH1, UBE2H, SULF1, COL25A1, ZNF138, NFIB, HS3ST1, CAMK2D, YBX1, MINK1, EPS15L1, TANC1, HSPA4L, COQ9, SLC37A3, C6orf132, SCIN, FN1, AKAP6, PITPNA, RAB11FIP1, PRKD3, DNM2, FAM149A, ERICH1, TBC1D9, RPS29, ABCA13, HIBCH, ABI3BP, ATP1B1, TPM4, ABCB1, NOX4, FIGN, TRERF1, MDFIC, SRSF5, LAPTM4B, PCGF3, CCNL2, RNF212B, KRABD2, FRMD3, MEF2C, ZFAND5, ZCCHC7, RAP1GAP, CCNL1, RBM39, PLXNA2, TMC4, ARHGAP24, IQCK, ABCC3, YBX3, PRP4K, AP1S3, PROS1, A4GALT, SMYD2, ARHGEF9, MROH7, RPL37A, DISP1, GOLGA8B, DEPTOR, CA10, AP3D1, NNMT, SLC35F5, PTPN14, RPL9, TRMT9B, GGA2, PTPRE, RPL27A, HUNK, ZFAT, CRLS1, WDR44, KMT2A, NINL, SLC25A37, NUCLEOLIN, ASL, EBNA1BP2, CLDN10, STXBP4, IFNAR2, ELP4, AOPEP, WBP1L, SLC2A11, MPPE1, MTCL2, CLDN7, ITGA2, LIMS1, SRSF2, SLC38A9, SCP2, SAMD12, MEI4, TSC22D3, KLHL7, ADAM12, TUG1, OGDHL, ACAD10, SCD5, EFHC1, HIVEP2, RNF145, CALCRL, BRINP3, SEC22A, C11orf65, PPP1R16A, WARS2, INPP4A, BHMT2, ARHGAP44, HPN, CACNB2, CTTN, PKD2, PRKCI, EXOC6, PGGHG, MAGI3, CRADD, CLEC16A, USP2, SLC25A44, SULF2, PRKG1, RALY, FGD4, JAZF1, DENND5A, ACY1, LGR4, ENTPD5, PARP14, ARPC2, NEK7, MTIF2, FOXP2, TET3, TUSC3, WDR6, RPS3, DLG1, SLC4A4, VEZT, PCNX2, RPL29, ASRGL1, MESD, FBXL20, ATXN10, SNX5, GADD45B, DNAJC5, RABGEF1, KIF13A, TXNIP, PRMT2, SIRT1, MAP4K4, ACADM, RYK, VEGFA, CELSR1, TSC2, PLSCR1, ZFYVE28, SLC22A3, SEC14L1, RAPGEF3, TRMT13, RAP1B, UGP2, ABCC2, PKHD1, CAB39, GMDS, S100A2, CIRSR, ZNF462, ANAPC16, CCDC144A, KAT2A, LOXL1, NALF1, RPS18, SEMA4B, WWTR1, CPQ, TRA2A, TGFB2, USP31, ST6GALNAC3, ZKSCAN1, SPINT2, RPS2, GRAMD1B, SSR3, GALM, PARD3, C3orf52, TMTC1, EZR, SYTL4, KCTD3, CYP4V2, SIPA1L2, KRT8, RHBDF2, AP3B1, HADH, RPS6KA5, ANKLE2, PSAP, CHST11, RAI14, CMIP, ZSWIM6, RNF152, CNGA1, JADE1, DST, NIPAL3, CSTPP1, ATP5MG, FAM184A, IKZF2, SRSF11, FAM20A, SLC19A2, CELF2, LIPC, PGPEP1, TBC1D8B, PRR13, NRK, RBM10, NPHP3, TACC2, ENPEP, MEF2A, NTN4, PHF21B, CYFIP1, FCHO2, PDCD7, NCK2, BICC1, CTDSPL, PLCB4, UGT8, ROCK2, SUCLA2, CCND3, NUP214, NPY1R, LHFPL3, ARAP2, OBSCN, AKT3, DPYD, RAI1, STARD13, MIDN, SLCO3A1, DOCK1, KYNU, FAM133B, SERBP1, LCOR, APOE, LIMCH1, SCN9A, DMGDH, IER2, SUGCT, ERGIC3, SHROOM3, KRT18, TC2N, TRPM6, SMURF1, GMPS, TUBGCP3, MITF, CLIP1, NCOA3, FHIT, SORBS2, DIXDC1, SLMAP, PNPT1, CLCNKB, STAT6, GPATCH2, TNKS, SLC11A2, ABI2, HOXD3, EMX2, ARHGEF10, DDX24, CREB3L2, PLEC, MYRF, PDE4D, SMURF2, RXRA, ACTN4, SLC7A7, TRMT11, RPS6KA3, ACSL1, FAR1, PAPPA2, SRRT, MTFR1L, TAFA2, APBA1, CPVL, RASSF6, GALNT17, DICER1, USP54, ATP6V1H, PHF10, EIF4EBP2, DOCK7, NRG1, MTHFD1, OSBPL3, PHF20, MAX, KLHL24, RRP12, NUMA1, NLGN4X, PAQR5, COL4A4, ACSS1, CDKL5, ARL15, FAM110B, ABLIM3, HIP1, CMTM7, AGRN, PARP4, GKAP1, RASA1, CBFB, EIF3K, SHISA5, PTPRQ, NHSL1, EPS8, EYA3, SLC7A6, EFCAB13, EFNB2, ADSS2, COL4A1, CDC73, CACHD1, NASP, THSD4, DDX3Y, COL6A1, CAP2, SEC24D, BIRC3, KRT19, SEPTIN9, PROM1, CCSER1, NECTIN2, RPS6KC1, FXR1, PTPRO, GMPR, SLC38A11, BRWD1, SYNE2, CRISPLD2, CYB5A, CCDC146, YTHDF2, GLIS1, RNGTT, ENOX2, TRABD2B, HIBADH, MT-CO1, SLC60A2, SIGIRR, PER1, AKAP12, DCAF8, CTIF, RSU1, PDE1C, AGBL4, WLS, RANBP17, TANC2, RNF19A, NCKAP1, PTGER3, ZBTB16, PABPC4, ARSJ, MINDY2, PBLD, MARCHF1, SLC25A42, ASAP1, ZDHHC6, PCSK5, SUPT5H, PIAS2, WRN, MALT1, HSDL2, EXOC6B, GON4L, ITSN2, ADAMTS1, NME7, DDX60, HNRNPH1, PLCG2, CACNA2D1, GALNT1, CLIP4, SLC12A6, TMEM165, FASTKD1, NFE2L1, CFH, FGFR1, COL8A1, ZBTB7C, RNF24, FSTL1, MED13L, SLC25A6, TSC1, ATP5F1C, RDX, BACH1, FNDC3A, TRPM3, RAD50, RGN, TRA2B, TMCC1, ARHGEF17, MIA2, DIAPH2, ANXA2, MTSS1, RBMS3, PPP1R9A, RDH13, HNF4A, PARP11, EDIL3, PACS1, GPATCH8, POU3F3, PGM1, SLC35F3, FILIP1L, ANKRD18A, ZCWPW2, USF3, PHF8, BNIP3L, MAT2A, SYK, TRIM56, ARIH1, FER, C19orf12, SRGAP3, PFKL, NKTR, TACSTD2, ZNF608, ESRRB, CD200, TEX9, ZFAND3, RAPH1, DHX29, KHK, LSM14A, PARVA, TCF12, PNPLA8, RP1, KIF26B, PSEN1, PLIN5, RNPC3, LTBP1, COL4A2, CSRNP3, ME3, RHPN2, AFG2A, CASR
